Paper: PMC9258106
Source: Rummagene, which extracts columns of genes from supplementary tables. Genes are given as human symbols even where the study used another organism, and not in the table's order.

Column: 12860_2022_Article_428.nxml--Gene
Caption: Total RNA was purified using an RNeasy mini kit (2**1**)  Sequences of the primers for real-time PCR analysisVIMZEB1M-SecCx43ZO-1CTNNB1IL1BTLR2CCL22ACTB
Genes (8): TLR2 ACTB TJP1 ZEB1 CTNNB1 VIM CCL22 IL1B
